Paper: PMC2981562
Source: Rummagene, which extracts columns of genes from supplementary tables. Genes are given as human symbols even where the study used another organism, and not in the table's order.

Column: pone.0013979.s012.xlsx-S6_3B-LCLandBL31-Unnamed_1; pone.0013979.s012.xlsx-S6_3B-LCLandBL31-Unnamed_2
Caption: in LCLs with those of BL31, we see only a modest overlap (Figure 8; **Table S6**)  ANOVA statistics for genes differentially regulated by EBNA3B in both BL31 and LCLs. List of genes significantly altered by EBNA3B deletion (p<0.001 and fold change >2) in both BL31 cells and LCLs. Table is separated into three sections (up-regulated in 3BKO cells, down-regulated, and up in 3BKO BL31 but down in 3BKO LCLs (as per the numbers indicated in the venn diagram in Figure 8). Genes are listed alphabetically by name in each section. ANOVA statistics showing the effects of other EBNA3 mutants in BL31 are included for interest.(0.06 MB XLSX)  Click here for additional data file
Genes (47): ST3GAL1, CXCR4, PXK, HIP1R, RASA3, CREB5, NEDD9, TAGAP, CXCL10, MICAL3, ECE1, AMPD3, TMT1A, LAIR1, TCL1A, CD72, LACC1, GAB3, AKAP6, LILRA4, CD28, SLFN11, TNFSF10, SORT1, INPP5F, SLC23A2, BCAT1, PON2, BAG3, ARHGAP5, ADARB1, WWC3, SGPP1, PKIG, RUNX1, HHEX, ARHGAP21, FAM107B, KLHL6, GALNT14, TERT, RAPGEF2, ARID5B, CCDC122, GPM6A, MAP4K3, PALD1

Column: pone.0013979.s015.xlsx-S9_3B-3Clow-Table_S9_Genes_previously_characterised_in_EBNA3B-knockout_LCLs
Caption: of these genes, albeit a relatively small effect for ITGA4 and FLNA (summarised in **Table S9**)  Genes previously characterised in EBNA3B-knockout LCLs. Fold changes previously described by Chen et al (2006) for 3B-3Clow LCLs by qPCR and U133 microarray are compared to gene level changes from our 3BKO LCLs vs wtBAC-LCLs in our Exon microarray. The highly significantly regulated genes (p<0.001) by microarray are also tested by qPCR, both on the same RNA and on an independent RNA sample. qPCR fold changes assume assays are 100% efficient. Genes whose names have changed since Chen et al (2006) are CLINT1 (formerly ENTH), PIK3R5 (formerly P101-PI3K) ARL6IP5 (formerly JWA) and TIAM1 (formerly U90902.1).(0.05 MB XLSX)  Click here for additional data file
Genes (16): CLINT1, ITGA4, NCALD, EVI2A, ARL6IP5, TTF2, JAG1, TCL1A, CHST4, PIK3R5, PDXK, UST, CXCR4, TIAM1, AKR1C1, FLNA

Column: pone.0013979.s014.xlsx-S8_3AKO_BL31_LCL-Table_S8_ANOVA_statistics_for_genes_differentially_regulated_by_EBNA3A_in_both_BL31_and_LCLs
Caption: the LCL data identifies a number of genes of interest (Tables 1, S6 and **S8**)  ANOVA statistics for genes differentially regulated by EBNA3A in both BL31 and LCLs. List of genes significantly altered by EBNA3A deletion (p<0.001 and fold change >2) in both 3AKO-BL31 cells and 3AmutB-LCLs (according to Hertle et al 2009). Table is separated into three sections (down-regulated in 3AKO cells, up-regulated, and up in 3AKO BL31 but down in 3AmutB LCLs (as per the numbers indicated in the venn diagram in Figure 10A). Three additional genes are included where 3AmutB statistics marginally failed to pass the significance or fold-change threshold, but when all 3Amut LCLs were included, they did pass these thresholds. Statistics for all probesets in the U133 microarray mapping to the gene (according to Ensembl genome annotation v56) are included. Those passing significance are indicated in bold. Green indicates up-regulated in the mutant, red indicates expressed at lower level. Genes are listed alphabetically by name in each section.(0.06 MB XLSX)  Click here for additional data file
Genes (18): PRKCA, ADAM19, CTNND1, RGS2, IL18R1, ADAMDEC1, HDAC9, NOTCH2, LPIN1, PTGER4, TNFSF10, SLC23A2, HCK, LHFPL2, BMP4, SERPINB2, TNFSF14, SPRY1

Column: pone.0013979.s014.xlsx-S8_3AKO_BL31_LCL-Unnamed_2
Genes (19): CTNND1, RGS2, LHFPL2, NOTCH2, ADAMDEC1, IL18R1, HCK, ADAM19, TNFSF14, HDAC9, SERPINB2, SLC23A2, PTGER4, CCL4, BMP4, LPIN1, PRKCA, TNFSF10, SPRY1

Column: pone.0013979.s009.xlsx-S3_B-cellTFs-ANOVAs-Unnamed_1
Caption: or more mutant and EBV infection also alters EBF1 and STAT5A more than five-fold (**Table S3**)  ANOVA statistics for major players in B-cell differentiation. Contrast statistics showing statistical significance and fold change for genes shown in Figure 4. Emphasis (bold and/or colour) is placed where statistics pass certain thresholds as indicated in the table.(0.06 MB XLSX)  Click here for additional data file
Genes (20): KLF4, IRF8, BACH2, PRDM1, STAT5A, SPI1, XBP1, BCL6, STAT3, STAT5B, NFATC1, ZBTB16, IRF4, PAX5, KLF9, MTA3, NOTCH2, NFATC2, POU2F1, EBF1

Column: pone.0013979.s009.xlsx-S3_B-cellTFs-ANOVAs-Unnamed_2
Genes (21): SPI1, STAT3, XBP1, MTA3, NOTCH2, STAT5B, SPIB, POU2F1, PRDM1, KLF4, BACH2, IRF8, PAX5, KLF9, BCL6, IRF4, NFATC1, ZBTB16, STAT5A, NFATC2, EBF1

Column: pone.0013979.s009.xlsx-S3_B-cellTFs-ANOVAs-Unnamed_3
Genes (20): MTA3, IRF8, NFATC1, POU2AF1, KLF4, BACH2, PRDM1, XBP1, NOTCH2, EBF1, STAT5B, PAX5, KLF9, IRF4, STAT5A, STAT3, BCL6, NFATC2, ZBTB16, SPIB

Column: pone.0013979.s016.xlsx-S10_TLDA_assay_IDs-Table_S10_Identities_of_qPCR_assays_used_to_test_gene_expression
Caption: custom Taqman Low Density Array card (Applied Biosystems). The assays used are summarised in **Table S10**  Identities of qPCR assays used to test gene expression. All assays were used in Taqman low density array cards (Applied Biosystems). Top array set was used for assessing reliability of the microarrays (Figure 2 and S4). Lower list are additional assays used to assess reliability of transctipt-level microarray analysis (supporting information and Figure S5) Assay details (including map of where in the gene they map are available from the applied biosystems website.(0.05 MB XLSX)  Click here for additional data file
Genes (42): SMAD2, SMAD1, TNF, CXCR4, BAG3, BMP1, BMP4, BMP7, ITGB7, NOTCH2, TNFRSF10A, TSC22D1, SMAD9, STAT1, SOX4, CLINT1, TGFBR2, RACK1, ROCK2, TTF2, CADM1, SMAD6, GUSB, HMBS, RUNX1, TCL1A, ADARB1, GAPDH, BMPR2, GDF11, TGFBR3, MAP4K3, TERT, ACTB, ONECUT2, BMP3, TNFRSF10D, TNFSF10, UST, ADAM28, BMPR1A, ZFYVE9
